Paper: PMC4068038
Gene lists read by software from the paper's tables and supplementary files (Rummagene). Names were converted to human gene symbols, whatever the organism studied; row order is not kept.

Column: BMRI2014-318030.nxml--Target_genes
Genes (6): PRRT2, EGFR, FGFR1, RAB14, RB1, EZH2
